Paper: PMC7002524 (part 2 of 2)
Gene lists read by software from the paper's tables and supplementary files (Rummagene). Names were converted to human gene symbols, whatever the organism studied; row order is not kept.

Column: 41467_2019_13885_MOESM7_ESM.xlsx-enhancer_enrichment_genes_7SV-Unnamed_0
Caption: number of upstream enhancer elements as compared with that of the unaltered gene (Fig. **5**)  Supplementary Data 5
Genes (944): AAGAB, AAMDC, AAR2, ABAT, ABCC10, ABCC3, ABI3, ACADSB, ACAP3, ACBD3, ACBD7, ACCS, ACER3, ACLY, ACOT11, ACSL6, ACSS2, ACTB, ACTMAP, ACVRL1, ADAM2, ADAM9, ADGRA1, ADGRV1, ADRB3, AFP, AFTPH, AGAP2, AGO2, AGXT, AHNAK, AHNAK2, AKAP1, ALDH3B2, ALG9, ALKBH4, ALKBH5, ALOX12B, ALOX15B, ANGPTL6, ANKRD13D, ANKRD24, ANKRD33, ANKRD40CL, ANKRD46, ANKRD52, AP2S1, AP3M2, AP5B1, AQP11, ARAP1, ARHGAP22, ARHGAP26, ARHGAP30, ARHGAP9, ARHGDIB, ARHGEF11, ARHGEF2, ARHGEF37, ARID1B, ARL16, ARL8B, ARMH2, ARRB1, ARSF, ASAH2B, ASTE1, ASTN2, ATAD1, ATG2A, ATOX1, ATP23, ATP2C1, ATP5F1D, ATP6V0D2, ATP8B4, ATPAF2, ATXN7L3B, AVPR1A, B3GALT5, B3GNT6, B4GALNT1, B9D1, BASP1, BATF2, BBC3, BBOX1, BEST3, BGLAP, BLOC1S1, BMP8A, BMPR1A, BPIFA2, BRCC3, BRDT, BRME1, BROX, C11orf24, C12orf71, C16orf90, C17orf107, C19orf33, C19orf67, C3orf22, C4BPA, C8orf74, CA4, CACNA2D4, CACNG5, CALHM5, CAMK1D, CAND1, CAPG, CAPN12, CAPN5, CASKIN2, CASQ1, CASTOR1, CAV3, CBFA2T2, CBLIF, CBX3, CCDC28B, CCDC62, CCER1, CCND1, CCNE1, CCNF, CCR4, CCR7, CCSER1, CCT2, CCT5, CD59, CDC37, CDC42BPG, CDC42EP2, CDC6, CDK12, CDK2, CDK4, CDK5R1, CDKN2B, CDNF, CDS1, CEACAM4, CELA3A, CELF3, CEP131, CEP290, CEP89, CFAP410, CFAP418, CGN, CHCT1, CHI3L1, CHRNA6, CHRNA9, CHRNB3, CIMIP2A, CINP, CLEC12B, CLIC4, CLIC6, CLTC, CNGB3, CNNM2, CNOT2, CNP, CNPY2, COL14A1, COL22A1, COPE, COPG2, COPZ1, COXFA4L2, CPM, CPNE4, CPSF6, CPT1A, CRABP2, CRIM1, CRLF3, CRYL1, CSF3, CSTF1, CTBP2, CTDSP2, CTNND2, CTSZ, CTTN, CYP27B1, CYP2S1, CYP4V2, DAPK2, DCAF4L2, DCHS1, DCLRE1A, DCST1, DCST2, DCTN2, DCUN1D1, DCUN1D2, DCXR, DDX43, DDX46, DDX51, DECR1, DEDD2, DEFA6, DGKA, DHRS2, DHX33, DIP2B, DKK4, DLX3, DNAJB12, DNAJB13, DNAJB4, DNAJB5, DOCK6, DOHH, DONSON, DPF1, DPM3, DPT, DPYS, DSCC1, DSP, DTX3, DUS1L, DUSP29, DUSP6, DYNLT4, DYRK2, E2F5, E2F7, EBLN2, ECSIT, EFHC1, EFNB3, EGFR, EID2B, EIF1, EIF2S1, EIF3D, ELK4, ELL, EME1, EME2, ENGASE, EOGT, EPHA2, EPHX1, EPM2A, EPN3, EPOR, EPS15L1, EPS8L2, ERBB2, ERBB3, ERCC1, ERICH2, EVI2B, EVPL, EVX2, EXOC3, EXOC4, EYA3, FADD, FAM110D, FAM117A, FAM171A1, FAM171B, FAM174A, FANCF, FANK1, FASTK, FASTKD3, FBF1, FBXL18, FBXL20, FBXL4, FBXL5, FCHO1, FCHSD2, FDFT1, FERMT3, FGA, FGF19, FGF3, FGF4, FGFR1, FGL2, FHOD3, FIBP, FKBP10, FKBP11, FKBP8, FLG, FNTA, FOXA2, FRMD8, FRS2, FXR2, FZD1, G6PC2, GABPA, GABRB2, GABRE, GABRG2, GALK1, GAMT, GAST, GATAD2A, GBA1, GEMIN6, GFRA4, GGPS1, GIN1, GINS4, GJD3, GLIPR1L2, GLIPR2, GLRX3, GLS2, GNB5, GNPTAB, GNS, GOLGA7, GON4L, GPAT4, GPR45, GPR84, GREB1, GREB1L, GRHPR, GRK2, GRPEL2, GRWD1, GSDMA, GSDMB, GSDMC, GSTA5, GSTM5, GSTO2, GSTP1, GTF2H5, H2BC13, H3-3B, H3C12, H4C3, HAPLN4, HAUS8, HDAC2, HDAC7, HEATR6, HEPACAM, HGSNAT, HHLA1, HIPK3, HLF, HM13, HMG20B, HMGA2, HNRNPA2B1, HOMER3, HORMAD1, HOXB7, HPD, HRAS, HRG, HSCB, HTR3E, IDO2, IFIT5, IFNA21, IFNA4, IFNA6, IFNB1, IFNE, IFNG, IFNL1, IFRD2, IGF1R, IGHMBP2, IKZF3, IL12RB1, IL18BP, IL22, IL26, ILF3, INHBC, INTS14, IQCC, IQGAP3, IQSEC3, IRS1, IRX4, ISCU, ISYNA1, ITGA2B, ITGA5, ITGB3, ITGB4, ITPKA, JPH3, JRKL, JUND, JUP, KANK1, KAT6A, KAT7, KCNF1, KCNH7, KCNK7, KCNU1, KCTD14, KCTD2, KHDC3L, KIAA0040, KIAA0753, KICS2, KL, KLF5, KLHL35, KLLN, KRT12, KRT16, KRT18, KRT23, KRT32, KRT36, KRT39, KRT40, KRT71, KRT72, KRT8, KRT82, KRT83, KRTAP3-1, KRTAP4-6, KRTAP4-8, KRTAP5-11, KYNU, L1CAM, LAMTOR2, LANCL2, LAPTM4B, LARGE1, LCE1C, LCN10, LDLR, LEMD3, LEUTX, LGI4, LGR5, LIMD2, LIPA, LIPE, LIPF, LIPK, LIPT2, LMTK1, LONP1, LPAR6, LPCAT1, LRFN1, LRGUK, LRP3, LRRC10, LRRC14B, LRRC25, LRRN3, LSM1, LSM14A, LTA4H, LTO1, LY6G6C, LYPD6B, LYZ, MAD2L1BP, MAN2B1, MAP2, MAP2K3, MAPK12, MARCHF2, MARS1, MASP2, MAU2, MBD3L1, MBD6, MCRIP1, MDM2, MED1, MED20, MED24, MED31, METTL1, METTL18, METTL21C, MGAT4C, MGST3, MICALL1, MICOS13, MIEN1, MMP10, MMP3, MMP7, MOGAT2, MON2, MORN3, MORN4, MPC2, MROH2B, MRPL16, MRPL17, MRPL28, MRPL43, MRPS18B, MRPS7, MSANTD4, MSL2, MSRA, MTARC1, MTARC2, MTCL2, MUS81, MYC, MYEOV, MYH9, MYL6B, MYLK4, MYO18B, MYO7A, MZF1, NAA25, NAB2, NAPB, NARS2, NBPF1, NCBP3, NCDN, NCEH1, NCKIPSD, NCOA6, NCR2, NECTIN4, NEO1, NEU1, NEUROD2, NFIC, NFYB, NKAIN3, NKD2, NME3, NME7, NMU, NOTCH3, NPIPB7, NPIPB8, NPR2, NPY4R, NR1D1, NSD3, NT5C3B, NTHL1, NUDT16L1, NUDT22, NUP107, NUP153, NUP155, NXPH4, OCLN, OPN1SW, OR10A7, OR10AD1, OR10K1, OR2B6, OR5B17, OR5W2, OR6C76, OR6T1, ORMDL3, OS9, OSM, P2RY6, P3H4, P4HB, PA2G4, PAAF1, PACRG, PAF1, PAFAH2, PAK4, PAK5, PAM, PAPLN, PAPPA2, PARD6G, PATE4, PATL2, PAX8, PCLAF, PCNP, PDCD6, PDE4A, PDK2, PDLIM7, PERM1, PES1, PEX11G, PEX6, PFN3, PGAP3, PGLYRP2, PGM2L1, PHC2, PHIP, PHLDA1, PHLPP1, PHYHIP, PIGH, PIGS, PIGV, PIK3C2B, PIP4K2C, PITPNC1, PITPNM1, PJVK, PKLR, PLA2G6, PLEKHS1, PLN, PLPP5, PLVAP, PLXDC1, PLXNB1, PMF1-BGLAP, PMVK, PNLIP, PNMA8A, POC1A, PODNL1, POLD4, POLR2E, POLR2F, POLR3H, POMGNT1, POMK, POP5, POU5F1B, PPCS, PPP2CB, PPP6R3, PPY, PRDM15, PRF1, PRIM1, PRKAB2, PRKCI, PROZ, PRPF3, PRPF8, PRR19, PRR22, PRR5, PRX, PSMA6, PSMD3, PSPN, PTCHD4, PTEN, PTPRB, PTPRR, PTRH2, PUDP, PYHIN1, QPCTL, QRICH2, QRSL1, R3HDM1, R3HDM2, RAB30, RAB39A, RAB3IP, RAD51D, RALBP1, RANGAP1, RAP1B, RAPSN, RARA, RASA2, RASGEF1B, RASSF6, RBBP8, RBM34, RBMS2, REG3G, REG4, REL, RERG, REX1BD, RFX1, RGL4, RHBDL3, RHOD, RILPL2, RINL, RIPK2, RNF19B, RNF34, RNF41, RNPEP, RPAP1, RPL19, RPL36, RPL41, RPL7L1, RPRM, RPS26, RPS6KB1, RRM2, RSL24D1, RTBDN, RTN4IP1, S100A7, S1PR5, SACK1G, SAFB, SALL4, SARDH, SAT2, SAXO4, SAXO6, SBF2, SBNO2, SCGB1C1, SCGB3A2, SCNN1D, SCYL1, SCYL2, SEC14L4, SEC14L5, SELENOI, SELENOS, SEMA3G, SEMA4A, SFTPB, SFXN3, SH3BP5L, SH3KBP1, SHC1, SLA2, SLC14A1, SLC16A6, SLC16A7, SLC22A6, SLC22A7, SLC25A11, SLC25A19, SLC25A34, SLC25A45, SLC2A7, SLC35A5, SLC35B1, SLC35E1, SLC35E3, SLC41A1, SLC44A4, SLC4A7, SLC60A2, SLC66A2, SLC6A15, SLC6A19, SLC7A14, SLITRK5, SMARCAL1, SMG5, SMIM19, SNX7, SOCS4, SOX15, SP1, SPAG7, SPAG9, SPATA20, SPATC1L, SPDYA, SPG7, SPSB2, SRF, SRP19, SRSF3, ST18, ST6GALNAC6, STAC3, STAP2, STARD3, STAT2, STX10, STX1B, SUGP1, SUGP2, SUN1, SUPT16H, SYCE2, TAC4, TADA3, TAFA5, TBK1, TBKBP1, TCAP, TCP11L1, TCTA, TEDC2, TEKTIP1, TERT, TGIF1, THAP12, THAP2, THRA, TIGD3, TIMELESS, TIMM13, TIMM29, TINCR, TM2D2, TMCO1, TMED2, TMEM161A, TMEM170B, TMEM184B, TMEM54, TMEM68, TMEM98, TMSB10, TNFAIP8, TNFRSF10A, TNFSF10, TNFSF15, TNRC18, TOM1L1, TOP2A, TPBGL, TPCN2, TPH2, TRA2B, TRAF3IP2, TRAPPC9, TREX2, TRHDE, TRIAP1, TRIM47, TRIM48, TRIM8, TRMT61A, TRPC4AP, TRPM7, TRPT1, TSHZ3, TSKU, TSPAN13, TSPAN31, TSPAN8, TTC12, TTC19, TTC39C, TTC6, TTF2, TTLL10, TUBB4A, TUBD1, TULP2, TXNL4B, TYK2, TYW2, UBE2J2, UBE2Q1, UBE2V2, UCK1, UCP2, UCP3, UNC13D, UQCRFS1, USE1, USP22, USP37, USP44, USPL1, UVRAG, VAPA, VCF2, VGF, VOPP1, VPS37A, VPS37D, VSTM2B, WBP1L, WBP2, WDR48, WDR88, WFIKKN2, WIPF2, WIZ, WNT10B, WRAP53, XPNPEP3, YEATS4, YIF1B, YIPF2, ZBTB20, ZBTB37, ZC3H11A, ZC3H11D, ZDHHC24, ZDHHC6, ZFC3H1, ZFP36L2, ZFPM2, ZHX1-C8orf76, ZNF14, ZNF217, ZNF239, ZNF385A, ZNF439, ZNF451, ZNF473, ZNF486, ZNF550, ZNF563, ZNF579, ZNF587, ZNF607, ZNF699, ZNF709, ZNF80, ZNF878, ZNF99, ZSCAN2, ZSCAN4, ZSCAN5B, ZSWIM4, ZSWIM9

Column: 41467_2019_13885_MOESM7_ESM.xlsx-enhancer_enrichment_genes_7SV-Unnamed_2
Caption: number of upstream enhancer elements as compared with that of the unaltered gene (Fig. **5**)  Supplementary Data 5
Genes (955): AAGAB, AAMDC, AAR2, ABAT, ABCC10, ABCC3, ABI3, ACADSB, ACAP3, ACBD3, ACBD7, ACCS, ACER3, ACLY, ACOT11, ACSL6, ACSS2, ACTB, ACTMAP, ACVRL1, ADAM2, ADAM9, ADGRA1, ADGRV1, ADRB3, AFP, AFTPH, AGAP2, AGO2, AGXT, AHNAK, AHNAK2, AKAP1, ALDH3B2, ALG9, ALKBH4, ALKBH5, ALOX12B, ALOX15B, ANGPTL6, ANKRD13D, ANKRD24, ANKRD33, ANKRD40CL, ANKRD46, ANKRD52, AP2S1, AP3M2, AP5B1, AQP11, ARAP1, ARHGAP22, ARHGAP26, ARHGAP30, ARHGAP42, ARHGAP9, ARHGDIB, ARHGEF11, ARHGEF2, ARHGEF37, ARID1B, ARL16, ARL8B, ARMH2, ARRB1, ARSF, ASAH2B, ASTE1, ASTN2, ATAD1, ATG2A, ATOX1, ATP23, ATP2C1, ATP5F1D, ATP6V0D2, ATP8B4, ATPAF2, ATXN7L3B, AVPR1A, B3GALT5, B3GNT6, B4GALNT1, B9D1, BASP1, BATF2, BBC3, BBOX1, BEST3, BGLAP, BLOC1S1, BMP8A, BMPR1A, BPIFA2, BRCC3, BRDT, BRME1, BROX, C11orf24, C12orf71, C16orf90, C17orf107, C17orf78, C19orf33, C19orf67, C3orf22, C4BPA, C8orf74, CA4, CACNA2D4, CACNG5, CALHM5, CAMK1D, CAND1, CAPG, CAPN12, CAPN5, CASKIN2, CASQ1, CASTOR1, CATSPERQ, CAV3, CBFA2T2, CBX3, CCDC28B, CCDC62, CCER1, CCL14, CCN4, CCND1, CCNE1, CCNF, CCR4, CCR7, CCSER1, CCT2, CCT5, CD59, CDC37, CDC42BPG, CDC42EP2, CDC6, CDK12, CDK2, CDK4, CDK5R1, CDKN2B, CDNF, CDS1, CEACAM4, CELA3A, CELF3, CEP290, CEP89, CFAP410, CFAP418, CGN, CHCT1, CHI3L1, CHRNA6, CHRNA9, CHRNB3, CIMIP2A, CINP, CLEC12B, CLIC4, CLIC6, CLTC, CNGB3, CNNM2, CNOT2, CNP, CNPY2, COL14A1, COL22A1, COPE, COPG2, COPZ1, COXFA4L2, CPM, CPNE4, CPSF6, CPT1A, CRABP2, CRIM1, CRLF3, CRYL1, CSF3, CSTF1, CTBP2, CTDSP2, CTNND2, CTSZ, CTTN, CWC25, CYP27B1, CYP2S1, CYP4V2, DAPK2, DCAF4L2, DCHS1, DCLRE1A, DCP1A, DCST1, DCST2, DCTN2, DCUN1D1, DCUN1D2, DCXR, DDX43, DDX46, DDX51, DECR1, DEDD2, DEFA6, DGKA, DHRS11, DHRS2, DHX33, DIP2B, DKK4, DLX3, DNAJB12, DNAJB13, DNAJB4, DNAJB5, DOCK6, DOHH, DONSON, DPF1, DPM3, DPT, DPYS, DSCC1, DSP, DTX3, DUS1L, DUSP14, DUSP29, DUSP6, DYNLT4, DYRK2, E2F5, E2F7, EBLN2, ECSIT, EFHC1, EFNB3, EGFR, EID2B, EIF1, EIF2S1, EIF3D, ELK4, ELL, EME1, EME2, ENGASE, EOGT, EPHA2, EPHX1, EPM2A, EPN3, EPOR, EPS15L1, EPS8L2, ERBB2, ERBB3, ERCC1, ERICH2, EVI2B, EVPL, EVX2, EXOC3, EXOC4, EYA3, FADD, FAM110D, FAM117A, FAM171A1, FAM171B, FAM174A, FANCF, FANK1, FASTK, FASTKD3, FBF1, FBXL18, FBXL20, FBXL4, FBXL5, FCHO1, FCHSD2, FDFT1, FERMT3, FGA, FGF19, FGF3, FGF4, FGFR1, FGL2, FHOD3, FIBP, FKBP10, FKBP11, FKBP8, FLG, FNTA, FOXA2, FRMD8, FRS2, FXR2, FZD1, G6PC2, GABPA, GABRB2, GABRE, GABRG2, GALK1, GAMT, GAST, GATAD2A, GBA1, GEMIN6, GFRA4, GGPS1, GIN1, GINS4, GJD3, GLIPR1L2, GLIPR2, GLRX3, GLS2, GNB5, GNPTAB, GNS, GOLGA7, GON4L, GPAT4, GPR45, GPR84, GREB1, GREB1L, GRHPR, GRK2, GRPEL2, GRWD1, GSDMA, GSDMB, GSDMC, GSTA5, GSTM5, GSTO2, GSTP1, GTF2H5, H2BC13, H3-3B, H3C12, H4C3, H4C4, HAPLN4, HAUS8, HDAC2, HDAC7, HEATR6, HEPACAM, HGSNAT, HHLA1, HIPK3, HLF, HM13, HMG20B, HMGA2, HNF1B, HNRNPA2B1, HOMER3, HORMAD1, HOXB7, HPD, HRAS, HRG, HSCB, HTR3E, IDO2, IFIT5, IFNA21, IFNA4, IFNA6, IFNB1, IFNE, IFNG, IFNL1, IFRD2, IGF1R, IGHMBP2, IKZF3, IL12RB1, IL18BP, IL22, IL26, ILF3, INHBC, INTS14, IQCC, IQGAP3, IQSEC3, IRS1, IRX4, ISCU, ISYNA1, ITGA2B, ITGA5, ITGB3, ITGB4, ITPKA, JPH3, JRKL, JUND, JUP, KANK1, KAT6A, KAT7, KCNF1, KCNH7, KCNK7, KCNU1, KCTD14, KCTD2, KHDC3L, KIAA0040, KIAA0753, KICS2, KL, KLF5, KLHL35, KLLN, KRT12, KRT16, KRT18, KRT23, KRT32, KRT36, KRT39, KRT40, KRT71, KRT72, KRT8, KRT82, KRT83, KRTAP3-1, KRTAP4-6, KRTAP4-8, KRTAP5-11, KYNU, L1CAM, LAMTOR2, LANCL2, LAPTM4B, LARGE1, LCE1C, LCN10, LDLR, LEMD3, LEUTX, LGI4, LGR5, LIMD2, LIPA, LIPE, LIPF, LIPK, LIPT2, LMTK1, LONP1, LPAR6, LPCAT1, LRFN1, LRGUK, LRP3, LRRC10, LRRC14B, LRRC25, LRRN3, LSM1, LSM14A, LTA4H, LTO1, LY6G6C, LYPD6B, LYZ, MAD2L1BP, MAN2B1, MAP2, MAP2K3, MAPK12, MASP2, MAU2, MBD3L1, MBD6, MCRIP1, MDM2, MED1, MED20, MED24, MED31, METTL1, METTL18, METTL21C, MGAT4C, MGST3, MICALL1, MICOS13, MIEN1, MMP10, MMP28, MMP3, MMP7, MOGAT2, MON2, MORN3, MORN4, MPC2, MROH2B, MRPL16, MRPL17, MRPL28, MRPL43, MRPS18B, MRPS7, MSANTD4, MSL2, MSRA, MTCL2, MUS81, MYC, MYEOV, MYH9, MYL6B, MYLK4, MYO18A, MYO18B, MYO7A, MZF1, NAA25, NAB2, NAPB, NARS2, NBPF1, NCBP3, NCDN, NCEH1, NCKIPSD, NCOA4, NCOA6, NCR2, NECTIN4, NEO1, NEU1, NEUROD2, NFIC, NFYB, NKAIN3, NKD2, NME3, NME7, NMU, NOTCH3, NPIPB7, NPIPB8, NPR2, NPY4R, NR1D1, NSD3, NT5C3B, NTHL1, NUDT16L1, NUDT22, NUP107, NUP153, NUP155, NXPH4, OCLN, OPN1SW, OR10A7, OR10AD1, OR10K1, OR2B6, OR2S2, OR5B17, OR5W2, OR6C76, OR6T1, ORMDL3, OS9, OSM, P2RY6, P3H4, P4HB, PA2G4, PAAF1, PACRG, PAF1, PAFAH2, PAK4, PAK5, PAM, PAPLN, PAPPA2, PARD6G, PATE4, PATL2, PAX8, PCGF2, PCLAF, PCNP, PDCD6, PDE4A, PDK2, PDLIM7, PERM1, PES1, PEX11G, PEX6, PFN3, PGAP3, PGLYRP2, PGM2L1, PHC2, PHIP, PHLDA1, PHLPP1, PHYHIP, PIGH, PIGS, PIGV, PIK3C2B, PIP4K2C, PITPNC1, PITPNM1, PJVK, PKLR, PLA2G6, PLEKHS1, PLN, PLPP5, PLVAP, PLXDC1, PLXNB1, PMF1-BGLAP, PMVK, PNLIP, PNMA8A, POC1A, PODNL1, POLD4, POLR2E, POLR2F, POLR3H, POMGNT1, POMK, POP5, POU5F1B, PPCS, PPP2CB, PPP6R3, PPY, PRDM15, PRF1, PRIM1, PRKAB2, PRKCI, PROZ, PRPF3, PRPF8, PRR19, PRR22, PRR5, PRX, PSMA6, PSMD3, PSPN, PTCHD4, PTEN, PTPRB, PTPRR, PTRH2, PUDP, PYHIN1, QPCTL, QRICH2, QRSL1, R3HDM1, R3HDM2, RAB30, RAB39A, RAB3IP, RAD51D, RALBP1, RANGAP1, RAP1B, RAPSN, RARA, RASA2, RASGEF1B, RASL10B, RASSF6, RBBP8, RBM34, RBMS2, REG3G, REG4, REL, RERG, REX1BD, RFX1, RGL4, RHBDL3, RHOD, RILPL2, RINL, RIPK2, RNF19B, RNF34, RNF41, RNPEP, RPAP1, RPL19, RPL36, RPL41, RPL7L1, RPRM, RPS26, RPS6KB1, RRM2, RSL24D1, RTBDN, RTN4IP1, S100A7, S1PR5, SACK1G, SAFB, SALL4, SARDH, SAT2, SAXO4, SAXO6, SBF2, SBNO2, SCGB1C1, SCGB3A2, SCNN1D, SCYL1, SCYL2, SEC14L4, SEC14L5, SELENOI, SELENOS, SEMA3G, SEMA4A, SFTPB, SFXN3, SH3BP5L, SH3KBP1, SHC1, SLA2, SLC14A1, SLC16A6, SLC16A7, SLC22A6, SLC22A7, SLC25A11, SLC25A19, SLC25A34, SLC25A45, SLC2A7, SLC35A5, SLC35B1, SLC35E1, SLC35E3, SLC41A1, SLC44A4, SLC4A7, SLC60A2, SLC66A2, SLC6A15, SLC6A19, SLC7A14, SLITRK5, SMARCAL1, SMG5, SMIM19, SNX7, SOCS4, SOX15, SP1, SPAG7, SPAG9, SPATA20, SPATC1L, SPDYA, SPG7, SPMAP1, SPSB2, SRF, SRP19, SRSF3, ST18, ST6GALNAC6, STAC3, STAP2, STARD3, STAT2, STX10, STX1B, SUGP1, SUGP2, SUN1, SUPT16H, SYCE2, TAC4, TADA3, TAFA5, TBK1, TBKBP1, TCAP, TCP11L1, TCTA, TEDC2, TEKTIP1, TERT, TGIF1, THAP12, THAP2, THRA, TIGD3, TIMELESS, TIMM13, TIMM29, TINCR, TM2D2, TMCO1, TMED2, TMEM161A, TMEM170B, TMEM184B, TMEM54, TMEM68, TMEM98, TMSB10, TNFAIP8, TNFRSF10A, TNFSF10, TNFSF15, TNRC18, TOM1L1, TOP2A, TPBGL, TPCN2, TPH2, TRA2B, TRAF3IP2, TRAPPC9, TREX2, TRHDE, TRIAP1, TRIM47, TRIM48, TRIM8, TRMT61A, TRPC4AP, TRPM7, TRPT1, TSHZ3, TSKU, TSPAN13, TSPAN31, TSPAN8, TTC12, TTC19, TTC39C, TTC6, TTF2, TTLL10, TUBB4A, TUBD1, TULP2, TXNL4B, TYK2, TYW2, UBE2J2, UBE2Q1, UBE2V2, UCK1, UCP2, UCP3, UNC13D, UQCRFS1, USE1, USP22, USP37, USP44, USPL1, UVRAG, VAPA, VCF2, VGF, VOPP1, VPS37A, VPS37D, VSTM2B, WBP1L, WBP2, WDR48, WDR88, WFIKKN2, WIPF2, WIZ, WNT10B, WRAP53, XPNPEP3, YEATS4, YIF1B, YIPF2, ZBTB20, ZBTB37, ZC3H11A, ZC3H11D, ZDHHC24, ZDHHC6, ZFC3H1, ZFP36L2, ZFPM2, ZNF14, ZNF217, ZNF239, ZNF385A, ZNF439, ZNF451, ZNF473, ZNF486, ZNF550, ZNF563, ZNF579, ZNF587, ZNF607, ZNF699, ZNF709, ZNF80, ZNF878, ZNF99, ZSCAN2, ZSCAN4, ZSCAN5B, ZSWIM4, ZSWIM9

Column: 41467_2019_13885_MOESM7_ESM.xlsx-enhancer_dist_change_genes_5SV-Unnamed_0
Caption: number of upstream enhancer elements as compared with that of the unaltered gene (Fig. **5**)  Supplementary Data 5
Genes (628): AAR2, ABAT, ABCC10, ABCC9, ACAP3, ACBD3, ACCS, ACOX1, ADAM2, ADAM30, ADCY8, ADNP, AFP, AFTPH, AGAP2, AGO2, AKAP12, ALOXE3, AMD1, ANGPTL6, ANGPTL8, ANKRD33, ANKRD46, ANKRD52, AP5B1, APOC3, APOLD1, AQP11, AQP4, ARHGAP30, ARHGAP45, ARL16, ARMH3, ARRB1, ARSG, ASB16, ATF6, ATP13A1, ATP1A3, ATPAF2, ATXN7L3B, AVPR1A, B4GALNT1, B9D1, BBOX1, BBS10, BCAT1, BCL3, BDNF, BEST3, BFAR, BOLL, BRD4, BRME1, BUD13, C12orf60, C12orf71, C17orf107, C19orf38, C19orf67, C9orf50, CACNG5, CACYBP, CADM2, CAPN5, CAPS2, CARMIL2, CASKIN2, CBFA2T2, CBX3, CBX6, CCDC18, CCDC62, CCDC70, CCDC78, CCDC83, CCIN, CCM2L, CCNE1, CCR7, CCT2, CD79B, CDC37, CDC42BPG, CDC6, CDK12, CDK2, CDK4, CDK5R1, CDKN2B, CEBPD, CENPX, CEP170, CEP89, CFAP298, CFAP418, CFAP96, CHRNB3, CIMIP2A, CLCA4, CLIC6, CLTC, CNOT2, CNP, COPE, COPS6, COPZ1, COQ8B, CORO6, COXFA4, COXFA4L2, CPSF6, CRIP2, CSE1L, CST1, CTBP2, CTLA4, CYP4F2, CYP4V2, CYSLTR2, DAPK2, DCTN2, DECR1, DGKZ, DHCR7, DHRS7B, DHX33, DKK4, DMAC1, DMRTA1, DNAJB12, DNAJB13, DNPH1, DONSON, DPEP1, DPM3, DPT, DRC5, DSCC1, DSG1, DTX3, DUS1L, DYNLT4, DYRK1A, DYRK2, E2F8, EFNB3, EIF1AX, EIF2S1, EIF3D, EIF4EBP3, ELK4, ELL, EMC9, EME1, EME2, EMSY, EMX2, ENGASE, ENTPD6, EPHA2, EPHX1, EPYC, ERBB2, ERCC1, ERICH2, EVI2B, EWSR1, EYS, FAAP24, FADD, FAM110D, FAM209A, FASTK, FBF1, FBXL18, FBXL20, FBXL5, FBXO17, FCHO1, FERRY3, FGF3, FGF4, FHL5, FIBP, FKBP10, FLG, FNDC3A, FNTA, FOXA1, FOXC1, FOXO1, FRS2, FXR2, GABPA, GAMT, GARIN4, GAST, GATAD2B, GDE1, GEMIN6, GEMIN7, GGA3, GINS4, GLIPR1L2, GLRX3, GNGT2, GOLGA7B, GOLM1, GOLPH3L, GOLT1A, GON4L, GPAT4, GPN3, GPR19, GPR84, GREB1L, GRK2, GRWD1, GSDMC, GTF2IRD1, GUCA1B, GUCY2D, H2BC13, H3C14, H4C3, HAPLN4, HAS3, HAUS8, HDAC2, HDAC5, HEATR4, HEATR6, HID1, HIPK3, HNRNPA2B1, HORMAD1, HORMAD2, HOXA13, HOXB2, HOXB7, HRAS, HRG, HRH3, HSCB, HSD3B2, HTR3E, IFI16, IFNA16, IFNA21, IFNA6, IFNE, IFNL1, IFRD2, IGF1R, IGFBP7, IGHMBP2, IKZF3, IRF2BPL, IRX4, ISYNA1, ITGA5, ITGB3, JRKL, JUP, KAT6A, KCNK7, KCTD15, KHDC3L, KICS2, KLLN, KRT12, KRT16, KRT26, KRT35, KRT39, KRT71, KRT72, KRT86, KRTAP29-1, KRTAP4-6, KRTAP5-11, KRTAP6-1, L1CAM, LANCL2, LARP4, LBP, LEFTY1, LETM1, LEUTX, LGALS13, LGALS16, LGR5, LIMCH1, LIPF, LIPJ, LIPK, LIPT2, LLPH, LMBR1L, LMNTD2, LMTK1, LPAR6, LRFN1, LRP3, LRRC14B, LRRC37B, LRRC59, LRRN1, LRRN3, LRRTM2, LSS, MAD2L1BP, MAFA, MAML1, MAN2B1, MAP3K3, MAPK12, MARCHF6, MARS1, MASP2, MAU2, MBD3L1, MBD6, MBOAT1, MCCD1, MED1, MED25, MEMO1, MEX3A, MGAT4C, MICOS13, MIEN1, MKS1, MMP10, MMP7, MORC3, MRC2, MRPL28, MRPL36, MRPS18B, MSL2, MTARC1, MTMR1, MTNAP1, MTSS2, MYC, MYO1A, MYO7A, MZT1, N4BP1, NAB2, NAGS, NCK1, NCKIPSD, NCOA7, NDRG3, NDUFA10, NDUFA9, NECTIN4, NEO1, NEUROD2, NHSL3, NKD2, NMU, NOTCH3, NPDC1, NR1D1, NSD3, NSMCE2, NT5C3B, NTHL1, NUDT16L1, NXPH4, OCEL1, OLIG2, OMG, OR10A7, OR10J1, OR1I1, OR1S2, OR2B2, OR2B6, OR5B17, OR6C70, OR6C74, OR6C75, OR6C76, OR6T1, OR7A17, OR7C1, OR7G1, OS9, OTUB1, P4HB, PA2G4, PAK5, PANK4, PARD6G, PATE4, PATL2, PAX1, PCMT1, PDCD6, PDE1B, PDK2, PDLIM7, PDZRN4, PES1, PEX11G, PFDN5, PGAP3, PGLYRP2, PHF2, PHF24, PHLDA3, PHLPP2, PIGV, PIP4K2C, PITPNB, PITPNC1, PITPNM1, PJVK, PKLR, PMCH, PMVK, PNMT, POC1A, PODNL1, POLR2E, POMK, PPM1G, PRB4, PRKN, PSMA6, PSPN, PTCD1, PTPRR, PTRH2, PUM3, PYHIN1, QRICH2, RAB3IP, RAB9A, RAD51AP1, RAD51C, RAD51D, RARA, RASGEF1A, RBM34, RBX1, RD3L, REG4, RELA, RERE, RERG, REXO1, RHOD, RHPN2, RIPK2, RNASET2, RND2, RNF122, RPL36, RPL7L1, RPS6KB1, RRM2, RSL24D1, RTN4R, S100A6, S100A7, S1PR5, SAFB, SAP30BP, SAT2, SBNO2, SCAMP2, SCGB1C1, SEC14L4, SEMA6C, SEPTIN4, SERPINB3, SGSM3, SH3BGRL3, SH3KBP1, SIL1, SKIDA1, SLA2, SLC16A6, SLC16A7, SLC16A8, SLC25A11, SLC25A34, SLC25A45, SLC2A7, SLC35E3, SLC6A15, SLC6A18, SLC7A14, SLFN5, SMARCE1, SMG5, SMIM19, SMUG1, SMYD3, SNU13, SNX16, SOX15, SOX2, SOX4, SPAG9, SPATC1L, SPDYC, SPECC1, SPON2, SRP19, SRP68, SRPRB, STAP2, STAT2, STRIP1, STRN4, STX10, STXBP2, SUGP2, TAC4, TAFA5, TATDN3, TBC1D15, TBK1, TBKBP1, TBXA2R, TCAP, TCF20, TEDC2, TEK, TEKTIP1, TENM4, TERT, TGIF2, THAP1, THRA, TIAM1, TIGD3, TIMM13, TIMM29, TIMM50, TLCD3A, TM2D2, TMEM120B, TMEM125, TMEM161A, TMEM170B, TMEM179B, TMEM215, TNFAIP2, TNFAIP8, TNKS, TNS3, TOM1L1, TPPP, TRAPPC9, TRIM8, TRNAU1AP, TSHZ3, TTC19, TTC6, TTLL10, TUBD1, UBE2S, UBE3A, UBXN7, UCK1, UCN3, UCP3, UGT2B11, UGT2B28, UNC13A, UNC13D, UNKL, UPK1A, USE1, USP5, UTP15, UVRAG, VCPKMT, VCX, VGF, VOPP1, VPS37D, VPS4A, VSTM1, VSTM2B, WDR88, WIPF2, WNT10B, WNT7B, WRAP53, XPNPEP3, YBX2, YEATS4, ZBTB37, ZC3H7A, ZDHHC24, ZFC3H1, ZFP42, ZIC4, ZMYM3, ZNF14, ZNF143, ZNF154, ZNF180, ZNF226, ZNF385A, ZNF439, ZNF451, ZNF486, ZNF599, ZNF607, ZNF616, ZNF679, ZNF699, ZNF700, ZNF709, ZNF878, ZNF99, ZSCAN4, ZSCAN5B

Column: 41467_2019_13885_MOESM7_ESM.xlsx-enhancer_dist_change_genes_5SV-Unnamed_2
Caption: number of upstream enhancer elements as compared with that of the unaltered gene (Fig. **5**)  Supplementary Data 5
Genes (634): AAR2, AATF, ABAT, ABCC10, ABCC9, ACAP3, ACBD3, ACCS, ACOX1, ADAM2, ADAM30, ADCY8, ADNP, AFP, AFTPH, AGAP2, AGO2, AKAP12, ALOXE3, AMD1, ANGPTL6, ANGPTL8, ANKRD33, ANKRD46, ANKRD52, AP5B1, APOC3, APOLD1, AQP11, AQP4, ARHGAP30, ARHGAP45, ARL16, ARMH3, ARRB1, ARSG, ASB16, ATF6, ATP13A1, ATP1A3, ATPAF2, ATXN7L3B, AVPR1A, B4GALNT1, B9D1, BBOX1, BBS10, BCAT1, BCL3, BDNF, BEST3, BFAR, BOLL, BRD4, BRME1, BUD13, C12orf60, C12orf71, C17orf107, C19orf38, C19orf67, C9orf50, CACNG5, CACYBP, CADM2, CAPN5, CAPS2, CARMIL2, CASKIN2, CATSPERQ, CBFA2T2, CBX3, CBX6, CCDC18, CCDC62, CCDC70, CCDC78, CCDC83, CCIN, CCM2L, CCNE1, CCR7, CCT2, CD79B, CDC37, CDC42BPG, CDC6, CDK12, CDK2, CDK4, CDK5R1, CDKN2B, CEBPD, CEP170, CEP89, CFAP298, CFAP418, CFAP96, CHRNB3, CIMIP2A, CLCA4, CLIC6, CLTC, CNOT2, CNP, COPE, COPS6, COPZ1, COQ8B, CORO6, COXFA4, COXFA4L2, CPSF6, CRIP2, CSE1L, CST1, CTBP2, CTLA4, CWC25, CYP4F2, CYP4V2, CYSLTR2, DAPK2, DCTN2, DECR1, DGKZ, DHCR7, DHRS7B, DHX33, DKK4, DMAC1, DMRTA1, DNAJB12, DNAJB13, DNPH1, DONSON, DPEP1, DPM3, DPT, DRC5, DSCC1, DSG1, DTX3, DUS1L, DYNLT4, DYRK1A, DYRK2, E2F8, EFNB3, EIF1AX, EIF2S1, EIF3D, EIF4EBP3, ELK4, ELL, EMC9, EME1, EME2, EMSY, EMX2, ENGASE, ENTPD6, EPHA2, EPHX1, EPYC, ERBB2, ERCC1, ERICH2, EVI2B, EWSR1, EYS, FAAP24, FADD, FAM110D, FAM209A, FASTK, FBF1, FBXL18, FBXL20, FBXL5, FBXO17, FCHO1, FERRY3, FGF3, FGF4, FHL5, FIBP, FKBP10, FLG, FNDC3A, FNTA, FOXA1, FOXC1, FOXO1, FRS2, FXR2, GABPA, GAMT, GARIN4, GAST, GATAD2B, GDE1, GEMIN6, GEMIN7, GGA3, GINS4, GLIPR1L2, GLRX3, GNGT2, GOLGA7B, GOLM1, GOLPH3L, GOLT1A, GON4L, GPAT4, GPN3, GPR179, GPR19, GPR84, GREB1L, GRK2, GRWD1, GSDMC, GTF2IRD1, GUCA1B, GUCY2D, H2BC13, H3C14, H4C3, HAPLN4, HAS3, HAUS8, HDAC2, HDAC5, HEATR4, HEATR6, HID1, HIPK3, HNF1B, HNRNPA2B1, HORMAD1, HORMAD2, HOXA13, HOXB2, HOXB7, HRAS, HRG, HRH3, HSCB, HSD3B2, HTR3E, IFI16, IFNA16, IFNA21, IFNA6, IFNE, IFNL1, IFRD2, IGF1R, IGFBP7, IGHMBP2, IKZF3, IRF2BPL, IRX4, ISYNA1, ITGA5, ITGB3, JRKL, JUP, KAT6A, KCNK7, KCTD15, KHDC3L, KICS2, KLLN, KRT12, KRT16, KRT26, KRT35, KRT39, KRT71, KRT72, KRT86, KRTAP29-1, KRTAP4-6, KRTAP5-11, KRTAP6-1, L1CAM, LANCL2, LARP4, LBP, LEFTY1, LETM1, LEUTX, LGALS13, LGALS16, LGR5, LIMCH1, LIPF, LIPJ, LIPK, LIPT2, LLPH, LMBR1L, LMNTD2, LMTK1, LPAR6, LRFN1, LRP3, LRRC14B, LRRC37B, LRRC59, LRRN1, LRRN3, LRRTM2, LSS, MAD2L1BP, MAFA, MAML1, MAN2B1, MAP3K3, MAPK12, MASP2, MAU2, MBD3L1, MBD6, MBOAT1, MCCD1, MED1, MED25, MEMO1, MEX3A, MGAT4C, MICAL2, MICOS13, MIEN1, MKS1, MMP10, MMP7, MORC3, MRC2, MRPL28, MRPL36, MRPS18B, MSL2, MTMR1, MTNAP1, MTSS2, MYC, MYO18A, MYO1A, MYO7A, MZT1, N4BP1, NAB2, NAGS, NCK1, NCKIPSD, NCOA4, NCOA7, NDRG3, NDUFA10, NDUFA9, NECTIN4, NEO1, NEUROD2, NHSL3, NKD2, NMU, NOTCH3, NPDC1, NR1D1, NSD3, NSMCE2, NT5C3B, NTHL1, NUDT16L1, NXPH4, OCEL1, OLIG2, OMG, OR10A7, OR10J1, OR1I1, OR1S2, OR2B2, OR2B6, OR5B17, OR6C70, OR6C74, OR6C75, OR6C76, OR6T1, OR7A17, OR7C1, OR7G1, OS9, OTUB1, P4HB, PA2G4, PAK5, PANK4, PARD6G, PATE4, PATL2, PAX1, PCGF2, PCMT1, PDCD6, PDE1B, PDK2, PDLIM7, PDZRN4, PES1, PEX11G, PFDN5, PGAP3, PGLYRP2, PHF2, PHLDA3, PHLPP2, PIGV, PIP4K2C, PITPNB, PITPNC1, PITPNM1, PJVK, PKLR, PMCH, PMVK, PNMT, POC1A, PODNL1, POLR2E, POMK, PPM1G, PRB4, PRKN, PSMA6, PSPN, PTCD1, PTPRR, PTRH2, PUM3, PYHIN1, QRICH2, RAB3IP, RAB9A, RAD51AP1, RAD51C, RAD51D, RARA, RASGEF1A, RASL10B, RBM34, RBX1, RD3L, REG4, RELA, RERE, RERG, REXO1, RHOD, RHPN2, RIPK2, RNASET2, RND2, RNF122, RPL36, RPL7L1, RPS6KB1, RRM2, RSL24D1, RTN4R, S100A6, S100A7, S1PR5, SAFB, SAP30BP, SAT2, SBNO2, SCAMP2, SCGB1C1, SEC14L4, SEMA6C, SERPINB3, SGSM3, SH3BGRL3, SH3KBP1, SIL1, SKIDA1, SLA2, SLC16A6, SLC16A7, SLC16A8, SLC25A11, SLC25A34, SLC25A45, SLC2A7, SLC35E3, SLC6A15, SLC6A18, SLC7A14, SLFN5, SMARCE1, SMG5, SMIM19, SMUG1, SMYD3, SNU13, SNX16, SOX15, SOX2, SOX4, SPAG9, SPATC1L, SPDYC, SPECC1, SPMAP1, SPON2, SRP19, SRP68, SRPRB, STAP2, STAT2, STRIP1, STRN4, STX10, STXBP2, SUGP2, TAC4, TAFA5, TATDN3, TBC1D15, TBK1, TBKBP1, TBXA2R, TCAP, TCF20, TEDC2, TEK, TEKTIP1, TENM4, TERT, TGIF2, THAP1, THRA, TIAM1, TIGD3, TIMM13, TIMM29, TIMM50, TLCD3A, TM2D2, TMEM120B, TMEM125, TMEM161A, TMEM170B, TMEM179B, TMEM215, TNFAIP2, TNFAIP8, TNKS, TNS3, TOM1L1, TPPP, TRAPPC9, TRIM8, TRNAU1AP, TSHZ3, TTC19, TTC6, TTLL10, TUBD1, UBE2S, UBE3A, UBXN7, UCK1, UCN3, UCP3, UGT2B11, UGT2B28, UNC13A, UNC13D, UNKL, UPK1A, USE1, USP5, UTP15, UVRAG, VCPKMT, VCX, VGF, VOPP1, VPS37D, VPS4A, VSTM1, VSTM2B, WDR88, WIPF2, WNT10B, WNT7B, WRAP53, XPNPEP3, YBX2, YEATS4, ZBTB37, ZC3H7A, ZDHHC24, ZFC3H1, ZFP42, ZIC4, ZMYM3, ZNF14, ZNF143, ZNF154, ZNF180, ZNF226, ZNF229, ZNF385A, ZNF439, ZNF451, ZNF486, ZNF599, ZNF607, ZNF616, ZNF679, ZNF699, ZNF700, ZNF709, ZNF878, ZNF99, ZSCAN4, ZSCAN5B
